Gene lists read by software from the paper's tables and supplementary files (Rummagene). Names were converted to human gene symbols, whatever the organism studied; row order is not kept.

Genes (1731): MYO3A, FOXO3, FGF7, UNC13A, CELF5, SCAF11, TNPO3, DSC2, APPL1, ZNF577, PLP1, LAMTOR1, EMC1, FRMD3, SV2B, VSNL1, IFRD1, TBC1D30, CENPP, ZNF20, HPGD, JAG1, ZNF207, KCNK10, TBC1D13, BBIP1, SETDB2, SFXN1, MAPDA, PFN2, CD55, COLEC10, PCDH19, RAB22A, TRPM6, P2RY13, ANAPC10, TMLHE, SMC1B, IL1B, WDR72, BEST3, LUM, ZNF461, PLD1, TPST2, TTF2, LPGAT1, RAPGEF6, CHMP1B, ERG, SALL3, TRIM9, ZNF493, RAD21, SSPN, UTS2B, MED13, KYNU, STK36, BMPR2, KLF8, ZNF391, RAPGEF5, CALCB, TUG1, CDH18, C11orf87, SLC9A7, HNRNPU, FUBP3, LIMA1, HLA-DOB, PDF, SLC39A9, PI15, PHF20L1, SEMA3A, ANKRD37, TMEM163, MKX, RYK, SAP18, GNG2, REST, SEC22C, FTO, MRPL17, FUBP1, DFFA, GMFB, NUP62CL, SPATA17, VCL, ENTPD5, SRFBP1, ATRNL1, KCNMB2, AKAP12, RAPH1, NFIA, BTG1, GID4, DLGAP1, NIPAL2, SMAD7, HACE1, PTAR1, FOXP1, CCDC171, WWP1, PGM3, GRIA4, DNM3, SEC63, RPL31, MAP7, PDCD6, HAUS3, ALG10B, HNMT, NAGS, ZNF559, EHD1, THAP5, MTPN, DIAPH2, PLEKHA2, PDLIM3, RNF2, TMEM170A, CFH, GAD2, SDHC, PFKFB2, LMNB1, C17orf75, KICS2, CERK, CDKN2C, CDCA3, GPR157, DHX40, PTGFR, PCDHB15, ORC4, SAMD8, OMD, NFIB, CGN, SET, MED12L, PEX5L, CDK5RAP1, RGPD6, AP3B1, VPS52, MALT1, INPP4B, DICER1, FKBP5, DYNLT3, TSNAX, REEP1, CNOT4, AGPAT5, COL9A2, IPO9, MBLAC2, SLC3A1, UBASH3B, AKAP7, GFI1, CALN1, PAH, CYP27B1, VDAC1, MOB4, HSDL2, C1orf216, NIPBL, DLG1, TSPYL1, IL12A, STK40, KLF5, ANGEL2, AMD1, WDR19, TIMP3, COL12A1, ANXA4, PABPC1, IGFBP3, LGR6, SF3B3, KCNMB4, PLCG1, ANG, MAPK10, ZNF705A, EFNA1, ZNF573, EHD3, EMP2, CERS5, YIPF4, FASTKD2, GPBP1, LIFR, SACK1B, RSAD2, EIF4E2, NDFIP2, SLC7A1, ASAH2, ABAT, SLC25A12, MRPS10, GPR34, SURF6, SLC22A15, VIM, SLC35F6, PERP, INPP4A, DECR1, SUSD1, CCR7, TLK2, COBL, LIMCH1, MYCL, KAT7, HLA-DRB5, TBC1D2, DDX20, FMN1, PKIA, ECHDC2, GIPC3, ALS2, AP1S3, CRIM1, KANSL3, PARD3B, RAB11FIP2, FOXO1, OXTR, SCML2, PTGER3, ALX4, EXOC4, NAF1, PHF6, KCTD12, UBE2W, FOXB1, HSPA13, ERI2, CHL1, BRIP1, CCDC142, WNT9B, ASTN2, DNAJB12, SLCO4C1, GTPBP1, TLR6, PELP1, FRS2, MEGF9, PPP1R3B, GPD2, TC2N, COX15, CTSB, IGHMBP2, PNRC2, ZNF793, LONRF2, LAX1, MAPK1IP1L, LRRC57, PDCD4, RETSAT, SPICE1, ZNF891, GXYLT1, RNF157, TYW3, KCNA3, TBC1D17, GNRHR, TSKU, MCC, COL4A4, SMC1A, TBX2, TPCN2, SGSM2, GP9, KLF9, PDGFD, PPEF1, ADARB1, PDHA1, ONECUT2, ZDHHC2, NALCN, PLEKHA8, SLC30A10, SUMF1, TGM4, H2AC13, SP3, MATN2, CASK, TESK2, CCDC14, OSBPL10, PAK1IP1, PITX2, BDH2, PYROXD1, EFCAB10, CEP89, C20orf144, FMO3, ABCA5, CHN1, NCK1, MRPL3, GATAD2B, MAN1A2, SLC26A2, SDAD1, MATR3, IFT74, SREK1IP1, PPP1R3D, ARHGEF12, SACM1L, KCNJ10, RGPD8, GABRG2, ITGB1BP1, ZNHIT6, PCMT1, CDK2AP1, PSG4, GINS1, RASSF6, MGA, BSDC1, FASLG, SGTB, ALX1, LYST, CNOT6, INTS6, SPPL3, DDHD2, SEZ6L, ZNF814, RANBP3L, FREM2, BCL2L13, BTBD9, PCGF5, SLC6A20, NUCB1, ACTR2, DGKE, NETO2, LAT2, RSPH3, PRKAA1, METTL21A, KLK10, PDK3, GALNT12, CCSAP, NOX5, SPTSSB, GMPS, TRPM7, RNF6, LCORL, LTV1, HDAC9, PLXNA3, JMJD6, GTPBP10, LARP1B, LEPR, KCNK3, SPDYA, MID2, TNFRSF11B, ZXDA, ZDHHC3, SPRY2, MTCP1, TBC1D5, KBTBD6, CREBRF, DSG1, ITGB3, IRF2BPL, GBP6, SFPQ, PRRG1, TAS2R5, SERP1, BTN3A3, NCKIPSD, POT1, ZFPM2, MIXL1, C4orf33, TNFAIP3, EML2, USP53, STK38L, CAPN2, CUBN, ZNF384, RPRD1A, MBTPS2, ASB6, SCN9A, MRPL30, GALNT10, CITED2, CADM1, FIRRM, CHRNB1, CDK6, ATP11B, ING3, AFG2B, BHMT2, PRKD1, LRRC8B, EPM2AIP1, CDHR1, FUCA2, SPATA33, ANXA5, DST, CD58, ZBTB38, GPR50, SETBP1, FGL2, COL4A1, RABGAP1L, POTEG, SAR1A, RAD51D, HEBP2, TRMT10B, ST6GAL1, SESTD1, NPAS3, SSR1, ROMO1, TRIM25, LANCL1, ACTRT3, ZNF621, KRT222, XKR8, MRI1, SRL, PRPF39, MED9, SAMD9, CDH7, SRSF7, ARHGAP31, SESN3, SIKE1, TYRP1, IL1RAP, NUDCD2, ULBP3, PM20D2, DCAF11, RAP1GDS1, ZNF709, CECR2, RECK, COMMD8, MAGI2, QTMAN, ARID4A, MYLK3, CNKSR2, CPNE4, ATXN3, NCR3LG1, EPB41L5, UBE2F, ARL10, CCDC77, WDR75, PTPRU, GPR180, ZNF519, FSD2, MYO6, MICALL1, GFM1, RAB21, HRK, IKZF2, GRIN2B, POC1B, CDH13, TRAF6, PPFIA4, IL6R, GCNT2, LETM1, MAP4K2, EMP1, PPFIA1, SLMAP, UBE2D2, SOWAHC, ITGA2, PREX2, ANGPTL3, GSK3B, ZBTB8A, VGLL2, CCSER1, CTSC, NSUN2, HPSE2, CREB5, SNX19, ACVR2B, PAPOLA, MON2, HLA-DPB1, ZNF704, PRRC1, RNF182, SEMA3E, PAIP2B, KLF7, FDXACB1, MAPK1, MEDAG, POU6F2, PIWIL4, CCDC30, WEE2, RASSF8, NRIP1, GLDN, MCMDC2, UBN2, ZC2HC1A, GLIS2, MTMR12, SLC13A3, RSF1, ZNF189, CHCHD4, OAZ2, MRPS30, ANKMY2, HS3ST4, JAK2, ZNF208, PITHD1, SRSF1, FPGT-TNNI3K, DNMT3B, CNTFR, IFT25, LAMA4, HSD17B13, COG8, TGFBI, ZNF200, MFAP3L, CAMKMT, ASPN, RTKN2, LRP6, KIF26B, VPS35, THRB, RBMS1, VTA1, PURG, ZBTB11, DKK2, LPIN1, PCBP2, AKAP5, CEP68, AIRIM, DUSP16, SIRT5, EXT2, ZNF527, ZNF589, CALCOCO2, TAF1, PHC3, CD160, PCSK6, MSL3, FZD6, ICA1L, ENPP4, ITGA1, ACBD5, CPEB3, TTC9, AAK1, RGPD4, EFR3A, FGF2, MTMR2, YARS2, ITGB8, SDC2, SCYL3, SRI, DESI2, DUSP8, BBS12, SYT14, MTMR6, IRAK3, CTR9, ZBTB41, ZNF17, MTA3, PPARA, HAX1, DSG3, TXLNG, COX19, PGRMC2, AFTPH, SPA17, KCNJ5, TGFB2, ZNF839, FHIP1A, SERAC1, PDCD10, RAB36, TMC2, BLMH, MAP3K8, TRAPPC8, KRIT1, NEK1, UBR3, UROS, APH1B, ASPH, ADH6, BNC2, RNF126, RASA2, DLG2, RASEF, BUB1, DNAJC10, MARK4, SATB1, NFAT5, ROR1, TTLL11, DUT, TAT, RNFT1, ATAD2B, VPS18, ZNF273, VWC2L, ARL1, RIOK2, ERGIC1, ZBTB47, NT5E, LRIG3, ACAT1, CA12, RUNX2, SAMD15, IST1, HEY2, G2E3, BTK, PGK1, PLCB1, FGF12, ZFP1, CYP2A7, BTBD7, RGS17, NPTN, CNBP, PDRG1, GARIN1A, PCM1, SH3GLB1, FAT3, SUGT1, EP400, FAM149B1, MXD3, OGFRL1, TIMP4, FMO2, BRWD1, BARX2, RAD51C, FAM120C, SKP2, SYT13, MYO18A, GDF5, COPS3, KLF3, DUSP5, MMP16, FAM177B, SC5D, EXPH5, RAD51, ZNF41, OSR1, PKHD1, PLAA, LARP6, ASCL1, CLVS2, STRN3, SNCAIP, SYNE3, CSTF3, ST3GAL6, FAM13A, TACO1, RMND5B, SOD2, HS2ST1, PIKFYVE, WLS, SLC1A1, NFATC2IP, SMIM8, UHMK1, DNAJA2, PBRM1, SPTY2D1, TSPO, VRK3, ITGAM, ARL6, NUDT13, RSRC2, PRKAB2, SLC2A4RG, SOCS6, HNRNPLL, PRICKLE2, RNASEL, CMTM8, FCHO2, NLRC5, DCAF7, KLHL15, SRSF3, SMAP2, UAP1L1, HGSNAT, TSC1, ACTR3, RCN2, GPC5, STEAP3, PIF1, CORO2A, VPS41, MYL6, ZNF576, ABHD2, RBFA, PCDH17, RPP25, DIP2B, ZNF74, TBC1D4, CKAP2, VLDLR, EPHA4, KLHL14, PELI1, ZNF568, CTDSPL, CCT5, RCCD1, RASGRP3, PDLIM5, CUX1, USP49, CLCN5, TNPO1, RAB27B, GFPT1, UNC80, MACROD2, CLIC2, NHSL2, AQR, RPL36A, HERPUD2, TRIM2, KCNB1, BRCC3, ADAM9, AKAP6, FEM1C, SERPINB5, LCLAT1, YOD1, TEX12, STK3, PANX1, PHLDB1, TNRC6B, GPR63, AR, SMIM18, HOXD4, RFFL, NR2C2, PDE3A, MYCBP, TMEM106B, ADNP, H2BC18, ZNF367, FANCM, SUZ12, TMEM68, N4BP2L1, FOXG1, RCAN3, PHF14, RTN4, MEF2C, NOS1AP, DYNLL2, ZNF592, ARHGAP32, DLGAP5, SPEF2, FPR1, PJA2, MTAP, BOD1, C9orf85, CLEC4A, PIK3R1, STAG2, INSR, LZTFL1, RHOB, NAA30, ADAM23, C22orf23, MAP2K3, MBNL1, PRDM6, RAD51B, KHDC1, KIAA1958, TRAPPC13, PAG1, TRMT6, PDHB, REEP5, NAA38, ZNF217, RET, ZNF638, ZBTB21, ASAH2B, ATP9A, ZNF280D, CCER1, MSR1, CCDC152, BMP2K, ESM1, ACKR4, SECISBP2L, ZNF609, MET, EDNRB, NEU3, NKIRAS1, PDE4B, YAP1, PELI2, MROH1, LATS1, NTRK2, POLR3B, ELOVL7, ENAH, PPP1R16B, THBS1, CA1, CHD7, CHUK, GRM1, SP100, VWA8, SGCB, PGAP4, SIRAL1, WWTR1, RPA2, RMND5A, TMEM39A, BNC1, GRK4, CEP57, EIF2S1, TMED10, COQ9, ZNF445, EIF1AX, SKP1, CCDC141, FNBP1, HSPA6, CAB39, KSR2, TTC5, FNIP2, BCL2L11, TMX4, POFUT3, AP1AR, MCU, CEP41, PTPRG, SOX17, FOSL2, ZFP69B, RNF180, NCAPD3, ZRANB1, NEK7, TMCO1, CRB1, PYGO1, DCLK3, ELL2, FKBP14, PPIF, SERTAD2, PCDH7, OSBPL1A, NOP9, DDX17, ERI1, NPAT, RSL1D1, NPFFR1, CPT2, ABCC2, CASKIN1, APAF1, KIAA0825, BCAS2, ENSA, HHIP, MBTD1, DDIT4L, DNAAF2, THPO, SLC2A1, MCOLN3, ENPP5, SOAT1, NCKAP1, ABCG8, GRIK3, PCBP1, ARHGEF39, GLCCI1, DYNLL1, NOA1, PRRG4, GSPT1, FBXL13, ZNF486, NAA50, HAP1, NCAPG, SAXO6, DOK6, KHDC1L, UCHL3, TGFBR2, SNRPD1, RBM23, PNP, CCDC3, SMIM10, ELF2, GBP1, PPP6C, RALGAPA1, IL12RB2, PALM2AKAP2, LCOR, FBXO3, CDIP1, DNM1L, BAHD1, PHF8, TRIM38, VEGFC, FBXL3, ZNF45, NIPAL1, VHL, PIGG, RAB3GAP1, ABCC9, ZSCAN2, HOXB13, LCP2, DIS3L2, HSD17B7, PPP3CA, SLFN12, RBPJ, GPKOW, VPS8, NUDT16, ABHD10, GPATCH2L, SSTR2, SLC4A8, SLC39A14, SGK3, ZNF662, NR2C1, ARHGEF7, KLHL42, MAST4, FDX1, MTHFSD, NCOA2, TGFBR1, ST8SIA4, UQCRQ, LNPEP, SSU72, PRKAA2, ACP1, HAS3, CCNC, KCNH5, NELL2, SLC10A7, HGFAC, LEPROTL1, ZNF365, TTC31, LPP, KLF6, COG6, CADM2, RNF32, ESYT2, MAP2K6, PLA2R1, CFTR, CFLAR, KDM5B, WWC2, FHDC1, HMGCR, PLEKHA1, LRP1, MCAM, GK5, GTF2H5, GINM1, KDM1B, MSX2, NPL, CXXC4, PRR5L, GPC4, CCDC121, SCRN1, ACVRL1, TIMCC, WSB1, SMCO3, SNRPF, TGFBR3, ATP2B4, SLC16A10, OSBPL6, PLEKHG2, SLC35F5, ARMC10, PTPN9, NF2, ZNF708, DYM, PGM1, NDUFS1, TSHZ3, STXBP5, MPLKIP, CMC1, TRERF1, HTR1F, LTBP1, TUBA4A, CBX8, COX18, GUCA1B, PER2, TPK1, ITIH5, RGPD5, GATA6, SCRG1, H2BC12, KCNA1, ANKRD36, PIK3C3, ALG10, CLIP4, BTBD3, TAF8, MRPL43, ELP4, STK33, GDPGP1, PDE3B, CARD8, AGO4, TULP4, FAHD1, CNTN2, GTF2F2, SLC2A13, TSPAN2, PDE1A, SND1, POGLUT1, C8orf33, PFKM, LLPH, MYH11, LMBR1, ZC3H10, ZNF728, XKR6, RBM27, PPM1L, NUDT5, SP1, FOXN3, SH2D4B, PTCHD1, OXNAD1, MPRIP, SNTB2, RAB3GAP2, XK, HS3ST1, AP5M1, ABHD12B, ERCC8, XPO4, MYO5B, ZFYVE16, PURB, SKA2, RNF185, C2orf15, CAMTA1, ANKRD33B, CTBS, MAP3K2, SHC3, CLHC1, STAT3, B3GALT1, XBP1, ZNF438, GLUL, TSTD2, OR2B6, USP24, SEC14L5, MEGF11, PTPRT, INTU, GCLM, ZNF805, SOS2, EXOC6B, ECI2, FGF18, MSH2, POU4F1, HBS1L, TBL1XR1, CHD9, TBX20, XPNPEP3, PAQR5, CDC25A, PDAP1, GNAQ, C8orf34, RASAL2, PDCD2, PSRC1, SAMD10, FGA, EMCN, BBS7, TPRG1L, CDC37L1, RGS9BP, KCTD18, PTGIS, ZBTB39, B3GNT5, ARL4D, GPR37, FBXO47, MAP3K1, TMED3, DCUN1D5, PHF7, GPR137B, MSTN, HSPB3, INO80, H2BC15, MED21, TRUB1, EFNA2, GAN, SHISA9, ATXN10, XKR4, KBTBD7, FBXO11, REDIC1, SVEP1, DCTN6, ATF7IP, CNTN1, RAD51AP1, SOCS5, CCDC127, LIN28B, ZNF180, KCTD16, MTHFD1, ZNF460, GCC2, ZNF562, TSC22D2, GGCX, TMEM237, COX20, MAN1C1, CCSER2, TNFSF15, DUSP3, TBPL1, FAM120A, ANXA1, ABI2, PANK3, CFL2, NEGR1, LONP2, STRN, NDST1, BRD7, CNNM2, CEP57L1, GSTM2, GNB1L, BNIP2, SOX5, FBXO28, MEIS1, CHIC2, C1orf226, CACNA1E, SREK1, BMP8A, IL6ST, LRP10, DDX55, NTF3, GPRC5A, MID1IP1, SUV39H2, UBE2D1, CYP3A5, ITPR2, ADCY2, PRKG1, BMP3, ZNRF2, NRXN3, NSL1, TMPPE, PTCHD4, LRRIQ3, BLZF1, NCOR1, CD47, SNRPD3, GPSM2, LRAT, SDHAF2, TNKS, FRK, SEC62, TRAPPC2, KLHDC10, ZNF35, SLC8A3, PTPRB, SLC38A1, STX7, THBS2, SPATA18, CSTF1, HYOU1, KLHL9, DDAH1, PIH1D2, TMEM179, MRPS25, CCDC93, NR0B1, SPRY4, ARGLU1, BCL7A, SCLT1, ASB15, CDK18, NIN, ANKFY1, MCM10, TOPORS, USP28, ESCO2, EXTL3, ABCA1, KCNQ3, NAP1L5, MYOCD, USP15, PEDS1, KIAA0586, RP2, POPDC1, B3GNT3, ABRACL, WTIP, LYRM7, R3HCC1, TIAM1, GNG12, GABPB2, IGF2BP1, ZNF680, FILIP1L, FAM156B, PAN3, TP63, AIF1L, ZNF654, ARL6IP6, CNOT8, ADPRM, SORL1, SLC37A3, DAG1, RNASE4, BCL11A, KIN, BCAS3, MIB1, RIT1, DENND2B, KCNJ6, FGF1, HDDC2, ATF7, DNAJB9, LYRM4, RNASEH2B, VPS36, GPR22, NDOR1, CDK13, ESR2, SYT15, ITGA8, CNIH4, ASCC3, CSRNP3, ATM, UCHL5, NUCLEOLIN, SCARB2, INTS3, RAVER2, FAM133A, HCFC2, TNFRSF10D, TPRG1, MBP, ZNF100, CREG2, IFT38, ABCD3, ATXN7L1, GFOD1, NECAB1, PTPN4, CALD1, SMARCD1, RNF130, DDX10, CHIC1, SASH1, ZDHHC13, SNX29, BCAT1, NEURL1B, HOXA2, XCL1, HYCC2, HNRNPK, ATP10D, TENM4, PPIG, CNKSR3, PAPOLG, ZNF426, PRTFDC1, HSD17B4, RBM22, PRKAR2A, CSTB, FOXP2, SMARCE1, GABRA2, PITPNC1, ANAPC1, FANCI, MEI4, CLIC5, SERF1B, PDZD2, ARFRP1, SIM1, TMEM127, RPUSD2, HIPK3, ZYG11B, PPAT, AP4S1, RCOR3, MBOAT7, LEMD3, ANGPTL5, MOBP, ERP44, RNF38, TPBG, METAP1, BRD1, TOR1AIP2, MCMBP, NOP14, TMEM184C, HIC2, H3-3B, DVL3, IRAK1BP1, C5orf47, RASGRP1, CACNG1, TRDMT1, COPS8, EDIL3, CENPQ, TNFRSF10B, ATP6V0E1, ADAM28, SLC31A1, SNAP47, PDGFRA, RAB11A, KIF6, LANCL3, SLC12A6, PLAC8, PHB2, ATPAF1, ART4, TAB3, FGD4, ZSWIM6, SLC25A4, DGKB, MFSD12, KPNA4, FGFRL1, DCAF5, BOLL, TCEANC2, BRWD3, ARNT2, APBB2, CLSTN2, HNF4A, CFAP418, ZNF566, DCLRE1C, BICD1, RDX, COX6C, S100A10, POLR3A, ZNF233, REPS1, MKRN1, GJA9, PRPSAP1, SLC16A7, SLK, TAGAP, PLSCR1, PLCE1, LRRC34, NAALAD2, FBXL2, DZIP1, GPLD1, RASGRF2, RBBP4, CYB5R4, HSPA4L, RBM12B, CYP19A1, RPS6KA3, AGO2, CEP97, CDC5L, DTWD2, GPRIN3, SPRY1, PITPNA, GPAM, WDR5B, EPM2A, ALG9, ZNF300, PHF20, MRPL9, DGKH, TMEM67, MIEF1, JPH1, MBNL3, CASP8, MED28, LITAF, ZFP36L2, BOC, MARS2, SEC22A, RALGPS2, GRIN3A, MIX23, ARMCX1, SETD1B, SETX, FAM3C, FOXN2, TBC1D31, CREBL2, WNK3, AMER1, MOK, EIF4EBP2, MED29, UBE4A, MGAT4A, NEK11, ANO5, FOXK1, MYPN, TENM1, PPFIA2, FBXL22, TET1, KLF12, UBE2D3, CPVL, SKI, MTRF1, PARP8, PTPN14, MCF2L2, LRRTM2, FBXO30, ALDH1A1, BPNT2, RRAGD, TMEM108, ASB4, ZNF483, DNAJC18, HGF, TMEM44, TIGD2, NRL, NPPB, SOX2, DNAJB5, SMURF2, KCNJ13, TIE1, PRRX1, SNTB1, RPL10L, PREPL, ANKRD46, ASH1L, GARRE1, NHS, LPIN2, TRAK1, PLLP, MBOAT2, ANKS1B, ZNF326, SETD6, GRHL2, SPOCK1, TMEM260, ARHGAP24, GPATCH2, NUFIP2, DNAJB14, PDE1C, CDKL1, SLC6A11, B3GAT2, PLAG1, ILDR2, WNT2B, ATP8A1, TK2, ZNF449, IL17RD, RNF103, SACK1F, DNAJC16, RNF111, GTPBP8, SCUBE2, ACVR1C, MAOA, STYK1, ZNF641, DCTN3, CBX4, ATP13A4, CLTC, ZNF10, CAB39L, ZNF703, KNOP1, CABP4, PALS1, SERPINH1, SOX6, GUCY1A2, COA5, CTCF, CCBE1, OSBPL3, CCDC85A, EGLN1, PKD2, LRRC66, PABPN1, ZNF431
Column: 41467_2020_16533_MOESM4_ESM.xlsx-Figure_S6b-miR-21

Paper: PMC7265490 (part 3 of 3)
